Paper: PMC8595766
Gene lists read by software from the paper's tables and supplementary files (Rummagene). Names were converted to human gene symbols, whatever the organism studied; row order is not kept.

Column: v1.xml-Table_2-Marker
Genes (11): B2M CD274 CTLA4 ESR1 FOXP3 GZMB ICOS IDO1 PDCD1LG2 SMN1 VSIR
